Paper: PMC7498599 (part 21 of 24)
Source: Rummagene, which extracts columns of genes from supplementary tables. Genes are given as human symbols even where the study used another organism, and not in the table's order.

Column: 41467_2020_18508_MOESM11_ESM.xlsx-ICM_GATA-Unnamed_1
Caption: they translocate into the nucleus at the early 1-cell stage in mice39 and the 4-to-**8**  Supplementary Data 8
Genes (626): ABLIM1, ABRACL, ACAD10, ACBD4, ACER2, ACO2, ACOT7, ACSL4, ACSM2B, ACTA2, ACVR1B, ADAD1, ADAM18, ADAMTS19, ADAMTS6, ADGRF5, ADIG, AFAP1L2, AGFG1, AGO2, AGPS, AGTPBP1, AHCYL2, AJUBA, AKAP12, AKIRIN2, AKR7A2, AKT3, ALAS2, ALDH18A1, ALDH3A2, ALDOA, ALPK3, AMIGO2, ANKLE1, ANKRD44, ANO6, ANXA4, ANXA6, AOAH, AOPEP, AP5M1, APOBEC3H, APOLD1, APP, ARFGEF1, ARHGAP31, ARHGAP32, ARHGDIA, ARHGEF3, ARHGEF5, ARL10, ARSB, ARSJ, ATOX1, ATP2C1, ATP5F1B, ATP5PF, ATP6V1A, ATP6V1C2, ATP6V1E1, ATP6V1G1, ATP8B1, ATXN7, AVEN, AVPR1A, B3GNT8, BARD1, BBOX1, BBS2, BCAM, BCLAF1, BRCA2, BRF2, BST1, BSX, C3, CACNA1E, CADPS, CAPZA1, CASP8, CAT, CBFA2T3, CBFB, CBX7, CCDC110, CCDC146, CCDC47, CCDC78, CCDC92, CCN6, CCR10, CD2AP, CD34, CD55, CD59, CDC50A, CDCA7, CDK2, CDKN1A, CEBPB, CEP20, CEP63, CEP72, CERS2, CFAP20DC, CHMP6, CHPT1, CISD1, CLDN10, CLDN7, CLIC5, CLOCK, CNTNAP1, COL16A1, COL4A2, COX11, COXFA4L2, CPEB4, CPOX, CPPED1, CREB5, CREBBP, CRIP1, CRIPTO, CRY2, CRYBG3, CTBS, CTIF, CTSZ, CUL2, CUX2, CWF19L1, CYCS, CYP24A1, CYSRT1, DAO, DEGS2, DENND1A, DENND2B, DENND5B, DEPDC7, DIP2C, DNAJB6, DNAJC13, DNAL1, DNM1, DNMT1, DOCK5, DOCK7, DOP1B, DPM1, DPP3, DPP8, DST, DTWD1, DTX3L, DUSP5, DYNC2I1, ECHDC3, EDEM1, EIF2S1, EIF3E, EIF4G1, ELF5, ELMO1, ELMO2, ELOB, EMCN, ENTPD3, EPCAM, EPHA3, ESRRG, ETNPPL, EWSR1, EXOC3L4, EXOC5, EXT1, FABP3, FABP5, FAIM2, FAM107B, FAM124A, FAM234A, FANCE, FARP1, FAS, FASLG, FBL, FBN2, FBXO40, FBXO5, FGR, FIGN, FMNL1, FNBP1, FNDC3B, FOXO3, FOXP1, FOXR1, FPGS, FRMD4B, FRRS1, FST, FTH1, GABPA, GALNT11, GALNT2, GAPDHS, GAST, GATA6, GATAD2A, GBA1, GCM1, GCNT1, GDAP2, GKAP1, GLO1, GLS2, GLYAT, GNA12, GNPDA2, GOLGA7B, GON4L, GOT1, GOT2, GP2, GPBP1, GPR6, GRHL2, GRIN2B, GRIP1, GRM3, GRM6, GTF3C5, H1-4, H2AC6, H2BC21, H2BC5, HABP4, HAGHL, HBS1L, HDAC8, HDGFL1, HEATR3, HEY2, HMBS, HNRNPD, HOMER2, HSPA4, HSPB1, HTR1B, IFIT2, IFT122, IKZF4, IL1A, IL4R, ILF3, INMT, INPP1, INPP4A, INSYN2A, IPCEF1, IPMK, IPPK, IQCF6, IQCK, ISCA1, ISL1, ITIH4, ITM2B, ITM2C, ITPKC, ITPRIPL2, JAGN1, KANK1, KANK2, KCNB1, KCNC3, KCNK5, KCTD3, KDM3B, KIAA0753, KIAA1549, KIF13B, KIF16B, KIRREL1, KIT, KITLG, KLF4, KLHL14, KLHL27, KLHL32, KLK5, KNOP1, KPNA6, KRT5, KTN1, LAMA3, LAMTOR2, LAPTM4B, LBR, LDHB, LETMD1, LGALS1, LGI2, LIMA1, LMO7, LMX1A, LNX1, LNX2, LRP12, LRRC26, LRRC39, LRRC8B, MAP1S, MAP3K2, MAPKAPK5, MARS2, MARVELD1, MATCAP1, MAU2, MBD4, MCL1, MCTP2, MDFIC, ME3, MECOM, MED13L, MED26, MELTF, MITF, MLH3, MMD, MMP14, MOCS3, MOGAT2, MORN3, MPHOSPH6, MPHOSPH8, MPP7, MRPL1, MRPL51, MSC, MTA2, MTFR2, MTHFR, MTHFS, MTMR11, MTRES1, MUTYH, MYBPHL, MYH7B, MYL12B, MYORG, MYOZ2, NAA50, NASP, NAV1, NCAPD2, NCOA7, NDUFAB1, NDUFB6, NEB, NES, NEUROG2, NFE2, NHERF1, NIPBL, NKAPD1, NLRP14, NLRP8, NMNAT2, NMRAL1, NOCT, NOL3, NOP2, NOSTRIN, NPFFR2, NR0B2, NR2C1, NR3C2, NTMT2, NUBP1, NUP98, NXPH4, OGFOD2, OSGIN1, OXCT1, OXSM, P4HA2, PAIP1, PALM2AKAP2, PAWR, PAX6, PCED1A, PCED1B, PCSK1, PCYT1A, PDE1B, PDE4A, PDXP, PDZD8, PELI2, PFKFB3, PGAP2, PGAP6, PGGT1B, PGM5, PHF5A, PHYHD1, PI4KA, PIAS1, PIGT, PIGZ, PIH1D2, PIK3C2A, PINX1, PKHD1L1, PLAUR, PLCD3, PLEKHO2, PLIN2, PLIN3, PLPPR5, PMEL, PNISR, PNRC1, POGZ, POLR1D, POLRMT, PON2, PPARGC1A, PPP1R9B, PPP2R2A, PRG3, PRKD2, PRPF38A, PRR5, PRRC1, PTGR2, PTPRM, PTPRN, PTPRQ, PTPRZ1, QSOX2, QTRT1, RAB15, RANBP17, RAP1B, RAPGEF2, RAPGEF5, RAPGEFL1, RASAL1, RBBP5, RBM4B, RC3H1, RCN1, REM2, REPS1, RETREG1, RHBDD3, RNF13, RNF19B, RNPC3, RPL8, RTP3, RYBP, RYK, SAFB2, SAT2, SAXO1, SCAMP2, SCML4, SDC4, SDE2, SEC61G, SELENOI, SEMA5A, SEPHS1, SERTM2, SH2D5, SHISAL2B, SHMT2, SIAH2, SIDT1, SIGMAR1, SINHCAF, SIX1, SLC13A4, SLC16A13, SLC25A43, SLC2A2, SLC35E4, SLC36A4, SLC38A7, SLC38A9, SLC4A1, SLC61A1, SLC68A1, SLC6A6, SLC7A5, SLC7A8, SLC9B2, SMAD5, SMARCD3, SMG8, SMIM13, SMIM17, SMNDC1, SMTN, SNAP29, SNRPF, SNX1, SNX13, SNX24, SORBS2, SORCS2, SPARC, SPARCL1, SPATS2L, SPG11, SPRYD4, SRSF3, SSR2, ST7L, STEAP3, STX11, STX7, SUGP1, SULT1B1, SUN5, SURF1, SURF2, SYNCRIP, SYT11, SYTL2, TAF4, TANK, TAOK2, TARS1, TAS2R39, TBC1D15, TBC1D32, TBX22, TCF3, TCHHL1, TCOF1, TCP11L2, TDRD5, TDRP, TES, TESK1, TEX264, TFB1M, THEM4, THRSP, TIMMDC1, TINAG, TLE6, TM7SF3, TMBIM1, TMED9, TMEM107, TMEM131L, TMEM14A, TMEM184C, TMEM210, TMEM247, TMEM268, TMEM39A, TMEM50A, TMEM52, TMEM86A, TMEM98, TMEM9B, TMX4, TNC, TNFSF13B, TNRC6C, TNS1, TOM1L1, TPRG1, TREM2, TRERF1, TRIM38, TRPA1, TRPM3, TRPV5, TRUB1, TWIST1, UBE2E1, UBE2L3, UBQLN4, UBXN2A, UCHL1, UNC13D, USF2, USP33, USP36, USP43, VCL, VDR, VPS16, VPS41, VPS4A, VPS54, VSIG10L, WDR45, WDR74, WIPF2, YES1, ZAR1L, ZBTB25, ZC3H12C, ZDHHC14, ZFAND4, ZFP30, ZFP36L2, ZFPM1, ZFX, ZIC1, ZNF410, ZNF507, ZNF565, ZNF814

Column: 41467_2020_18508_MOESM11_ESM.xlsx-ICM_GATA-Unnamed_2
Caption: they translocate into the nucleus at the early 1-cell stage in mice39 and the 4-to-**8**  Supplementary Data 8
Genes (680): ABCC4, ABLIM1, ABRACL, ACAD10, ACBD4, ACER2, ACO2, ACOT6, ACOT7, ACSL4, ACSM2A, ACSM2B, ACTA2, ACVR1B, ADAD1, ADAM18, ADAMTS19, ADAMTS6, ADGRF5, ADIG, ADK, AFAP1L2, AGAP3, AGFG1, AGO2, AGPS, AGTPBP1, AHCYL2, AJUBA, AKAP12, AKIRIN2, AKR7L, AKT3, ALAS2, ALDH18A1, ALDH3A2, ALDOA, ALPK3, AMIGO2, ANKLE1, ANKRD44, ANO6, ANXA4, ANXA6, AOAH, AOPEP, AP5M1, APOBEC3H, APOL1, APOL2, APOL3, APOL4, APOLD1, APP, ARFGEF1, ARHGAP31, ARHGAP32, ARHGDIA, ARHGEF3, ARHGEF5, ARL10, ARSB, ARSJ, ATP2C1, ATP5F1B, ATP5PF, ATP6V1A, ATP6V1C2, ATP6V1E1, ATP6V1G1, ATP8B1, ATXN7, AVEN, AVPR1A, B3GNT8, BARD1, BBOX1, BBS2, BCAM, BCLAF1, BPGM, BRCA2, BRF2, BST1, BSX, C10orf90, C11orf87, C15orf40, C17orf67, C3, C8orf58, CACNA1E, CADPS, CAPZA1, CASP8, CAT, CBFA2T3, CBFB, CBX7, CCDC146, CCDC47, CCDC78, CCDC92, CCN6, CCR10, CD2AP, CD34, CD55, CD59, CDC50A, CDCA7, CDK2, CDKN1A, CDV3, CEBPB, CEP20, CEP63, CEP72, CERS2, CFAP20DC, CHMP6, CHPT1, CISD1, CLDN10, CLDN7, CLIC5, CLIC6, CLOCK, CNTNAP1, COL16A1, COL4A2, COX11, COX6B1, COXFA4L2, CPEB4, CPNE4, CPOX, CPPED1, CREB5, CREBBP, CRIP1, CRIPTO, CRY2, CRYBG3, CTBS, CTIF, CTSZ, CUL2, CUX2, CWF19L1, CYP17A1, CYP24A1, CYSRT1, DAO, DEGS2, DENND1A, DENND2B, DENND5B, DEPDC7, DIP2C, DNAJB6, DNAJC13, DNM1, DNMT1, DOCK5, DOCK7, DOP1B, DPM1, DPP3, DPP8, DST, DTWD1, DTX3L, DUSP5, DYNC2I1, ECHDC3, EDEM1, EIF2S1, EIF3E, EIF4G1, ELF5, ELMO1, ELMO2, ELOB, EMCN, ENTPD3, EPCAM, EPHA3, ESRRG, ETNPPL, EWSR1, EXOC3L4, EXOC5, EXT1, FABP3, FABP5, FAIM2, FAM107B, FAM124A, FAM151A, FAM234A, FANCE, FARP1, FAS, FASLG, FBL, FBN2, FBXO40, FBXO5, FGR, FIGN, FMNL1, FNBP1, FNDC3B, FOXO3, FOXP1, FOXR1, FPGS, FRMD4B, FRRS1, FST, FTCDNL1, GABPA, GALNT11, GALNT2, GAPDHS, GAST, GATA6, GATAD2A, GBA1, GBP6, GCM1, GCNT1, GDAP2, GKAP1, GLO1, GLS2, GNA12, GNPDA2, GOLGA7B, GON4L, GOT1, GOT2, GP2, GPBP1, GPR6, GRHL2, GRIN2B, GRIP1, GRM3, GRM6, GTF3C5, H1-4, H2AC6, H2BC5, H2BW1, H2BW2, HABP4, HAGHL, HAVCR1, HBS1L, HDAC8, HDGFL1, HEATR3, HEY2, HLA-DMB, HMBS, HNRNPD, HOMER2, HSPA4, HSPB1, HTR1B, ICAM2, IFIT2, IFNL2, IFNL3, IFT122, IFT172, IKZF4, IL1A, IL4R, ILF3, INMT, INPP1, INPP4A, INSYN2A, IPCEF1, IPMK, IPPK, IQCF6, IQCK, IRF2BP1, ISCA1, ISL1, ITIH4, ITM2B, ITM2C, ITPKC, ITPRIPL2, JAGN1, KALRN, KANK1, KANK2, KCNB1, KCNC3, KCNK5, KCTD3, KDM3B, KIAA0753, KIAA1549, KIF13B, KIRREL1, KIT, KITLG, KLF4, KLHL14, KLHL27, KLHL32, KLK5, KNOP1, KPNA6, KRT5, KTN1, LAMA3, LAMTOR2, LAPTM4B, LBR, LETMD1, LGALS1, LGI2, LIMA1, LMO7, LMX1A, LNX1, LNX2, LOC112694756, LRP12, LRRC26, LRRC39, LRRC8B, MACIR, MAP1S, MAP3K2, MAPKAPK5, MARS2, MARVELD1, MATCAP1, MAU2, MBD4, MCL1, MCTP2, MDFIC, MDM4, ME3, MECOM, MED13L, MED26, MELTF, MITF, MLH3, MMD, MMP14, MOCS3, MOGAT2, MORN3, MPHOSPH6, MPHOSPH8, MPP7, MRPL51, MSC, MTA2, MTFR2, MTHFR, MTHFS, MTMR11, MTRES1, MUTYH, MYBPHL, MYH7B, MYL12B, MYORG, MYOZ2, NAA50, NASP, NAV1, NCAPD2, NCOA7, NDUFAB1, NDUFB6, NEB, NECAB2, NES, NEUROG2, NFE2, NHERF1, NIPBL, NKAPD1, NLRP14, NLRP8, NMNAT2, NMRAL1, NOCT, NOL3, NOSTRIN, NPFFR2, NR0B2, NR2C1, NR3C2, NTMT2, NUBP1, NUP98, NXPH4, OGFOD2, OR10G2, OR2H2, OR8J1, OR8J3, OXCT1, OXSM, P4HA2, PAIP1, PAWR, PAX6, PCED1A, PCED1B, PCSK1, PCYT1A, PDE1B, PDE4A, PDXP, PDZD8, PELI2, PFKFB3, PGAP2, PGAP6, PGGT1B, PGM5, PHF5A, PHYHD1, PI4KA, PIAS1, PIGT, PIH1D2, PIK3C2A, PINX1, PKHD1L1, PLAUR, PLCD3, PLEKHO2, PLIN2, PLIN3, PLP2, PLPPR5, PMEL, PNISR, PNRC1, POGZ, POLR1D, POLRMT, PON2, PPARGC1A, PPIAL4A, PPIAL4E, PPIAL4F, PPIAL4G, PPIAL4H, PPP1R9B, PPP2R2A, PRG3, PRKD2, PRPF38A, PRR5, PRRC1, PTGR2, PTPRM, PTPRN, PTPRQ, PTPRZ1, QSOX2, QTRT1, RAB15, RAET1G, RAET1L, RANBP17, RAP1B, RAPGEF2, RAPGEF5, RAPGEFL1, RASAL1, RBBP5, RBM4B, RC3H1, RCN1, REM2, REPS1, RETREG1, RHBDD3, RNF113B, RNF13, RNF19B, RNF213, RNPC3, RPA2, RPL8, RTP3, RYBP, RYK, SAFB2, SAT2, SAXO1, SCAMP2, SCML4, SDC4, SDE2, SEC61G, SELENOI, SEMA5A, SEPHS1, SERPINA3, SERTM2, SH2D5, SHISAL2B, SHMT2, SIAH2, SIDT1, SIGLEC14, SIGLEC5, SIGMAR1, SINHCAF, SIX1, SLC13A4, SLC16A13, SLC25A43, SLC2A2, SLC35E4, SLC36A4, SLC38A7, SLC38A9, SLC4A1, SLC61A1, SLC68A1, SLC6A6, SLC7A5, SLC7A8, SLC9B2, SMAD5, SMARCD3, SMG8, SMIM13, SMIM17, SMNDC1, SMTN, SNAP29, SNRPF, SNX1, SNX13, SNX24, SORBS2, SORCS2, SPARC, SPARCL1, SPATS2L, SPG11, SPINK2, SPRYD4, SRSF3, SSR2, ST20-MTHFS, ST7L, STEAP3, STX11, STX7, SUGP1, SULT1B1, SUN5, SURF1, SURF2, SYNCRIP, SYT11, SYTL2, TAF4, TANK, TAOK2, TARS1, TAS2R39, TBC1D15, TBC1D32, TBX22, TCF3, TCHHL1, TCL1B, TCOF1, TCP11L2, TDRD5, TDRP, TES, TESK1, TEX264, TFB1M, TGOLN2, THEM4, THRSP, TIMMDC1, TINAG, TLE6, TM7SF3, TMBIM1, TMED9, TMEM107, TMEM131L, TMEM14A, TMEM184C, TMEM210, TMEM247, TMEM268, TMEM39A, TMEM50A, TMEM52, TMEM86A, TMEM98, TMEM9B, TMX4, TNC, TNFSF13B, TNRC6C, TNS1, TOM1L1, TOMM7, TPRG1, TREM2, TRERF1, TRIM38, TRIM5, TRPA1, TRPM3, TRPM6, TRPV5, TRUB1, TWIST1, UBE2E1, UBE2L3, UBE2L5, UBQLN4, UBXN2A, UCHL1, ULBP1, ULBP2, ULBP3, UNC13D, USF2, USP33, USP36, USP43, VCL, VDR, VPS16, VPS41, VPS4A, VPS54, VSIG10L, WDR45, WDR74, WIPF2, YES1, YY1AP1, ZAR1L, ZBTB25, ZC3H12C, ZDHHC14, ZFAND4, ZFP30, ZFP36L2, ZFPM1, ZFX, ZFY, ZIC1, ZNF133, ZNF410, ZNF507, ZNF565

Column: 41467_2020_18508_MOESM11_ESM.xlsx-ICM_GATA-Unnamed_3
Caption: they translocate into the nucleus at the early 1-cell stage in mice39 and the 4-to-**8**  Supplementary Data 8
Genes (681): ABCC4, ABLIM1, ABRACL, ACAD10, ACBD4, ACER2, ACO2, ACOT6, ACOT7, ACSL4, ACSM2A, ACSM2B, ACTA2, ACVR1B, ADAD1, ADAM18, ADAMTS19, ADAMTS6, ADGRF5, ADIG, ADK, AFAP1L2, AGAP3, AGFG1, AGO2, AGPS, AGTPBP1, AHCYL2, AJUBA, AKAP12, AKIRIN2, AKR7L, AKT3, ALAS2, ALDH18A1, ALDH3A2, ALDOA, ALPK3, AMIGO2, ANKLE1, ANKRD44, ANO6, ANXA4, ANXA6, AOAH, AOPEP, AP5M1, APOBEC3H, APOL1, APOL2, APOL3, APOL4, APOLD1, APP, ARFGEF1, ARHGAP31, ARHGAP32, ARHGDIA, ARHGEF3, ARHGEF5, ARL10, ARSB, ARSJ, ATP2C1, ATP5F1B, ATP5PF, ATP6V1A, ATP6V1C2, ATP6V1E1, ATP6V1G1, ATP8B1, ATXN7, AVEN, AVPR1A, B3GNT8, BARD1, BBOX1, BBS2, BCAM, BCLAF1, BPGM, BRCA2, BRF2, BST1, BSX, C10orf90, C11orf87, C15orf40, C17orf67, C3, C8orf58, CACNA1E, CADPS, CAPZA1, CASP8, CAT, CBFA2T3, CBFB, CBX7, CCDC146, CCDC47, CCDC78, CCDC92, CCN6, CCR10, CD2AP, CD34, CD55, CD59, CDC50A, CDCA7, CDK2, CDKN1A, CDV3, CEBPB, CEP20, CEP63, CEP72, CERS2, CFAP20DC, CHMP6, CHPT1, CISD1, CLDN10, CLDN7, CLIC5, CLIC6, CLOCK, CNTNAP1, COL16A1, COL4A2, COX11, COX6B1, COXFA4L2, CPEB4, CPNE4, CPOX, CPPED1, CREB5, CREBBP, CRIP1, CRIPTO, CRY2, CRYBG3, CTBS, CTIF, CTSZ, CUL2, CUX2, CWF19L1, CYP17A1, CYP24A1, CYSRT1, DAO, DEGS2, DENND1A, DENND2B, DENND5B, DEPDC7, DIP2C, DNAJB6, DNAJC13, DNM1, DNMT1, DOCK5, DOCK7, DOP1B, DPM1, DPP3, DPP8, DST, DTWD1, DTX3L, DUSP5, DYNC2I1, ECHDC3, EDEM1, EIF2S1, EIF3E, EIF4G1, ELF5, ELMO1, ELMO2, ELOB, EMCN, ENTPD3, EPCAM, EPHA3, ESRRG, ETNPPL, EWSR1, EXOC3L4, EXOC5, EXT1, FABP3, FABP5, FAIM2, FAM107B, FAM124A, FAM151A, FAM234A, FANCE, FARP1, FAS, FASLG, FBL, FBN2, FBXO40, FBXO5, FGR, FIGN, FMNL1, FNBP1, FNDC3B, FOXO3, FOXP1, FOXR1, FPGS, FRMD4B, FRRS1, FST, FTCDNL1, GABPA, GALNT11, GALNT2, GAPDHS, GAST, GATA6, GATAD2A, GBA1, GBP6, GCM1, GCNT1, GDAP2, GKAP1, GLO1, GLS2, GNA12, GNPDA2, GOLGA7B, GON4L, GOT1, GOT2, GP2, GPBP1, GPR6, GRHL2, GRIN2B, GRIP1, GRM3, GRM6, GTF3C5, H1-4, H2AC6, H2BC5, H2BW1, H2BW2, HABP4, HAGHL, HAVCR1, HBS1L, HDAC8, HDGFL1, HEATR3, HEY2, HLA-DMB, HMBS, HNRNPD, HOMER2, HSPA4, HSPB1, HTR1B, ICAM2, IFIT2, IFNL2, IFNL3, IFT122, IFT172, IKZF4, IL1A, IL4R, ILF3, INMT, INPP1, INPP4A, INSYN2A, IPCEF1, IPMK, IPPK, IQCF6, IQCK, IRF2BP1, ISCA1, ISL1, ITIH4, ITM2B, ITM2C, ITPKC, ITPRIPL2, JAGN1, KALRN, KANK1, KANK2, KCNB1, KCNC3, KCNK5, KCTD3, KDM3B, KIAA0753, KIAA1549, KIF13B, KIRREL1, KIT, KITLG, KLF4, KLHL14, KLHL27, KLHL32, KLK5, KNOP1, KPNA6, KRT5, KTN1, LAMA3, LAMTOR2, LAPTM4B, LBR, LETMD1, LGALS1, LGI2, LIMA1, LMO7, LMX1A, LNX1, LNX2, LRP12, LRRC26, LRRC39, LRRC8B, MACIR, MAP1S, MAP3K2, MAPKAPK5, MARS2, MARVELD1, MATCAP1, MAU2, MBD4, MCL1, MCTP2, MDFIC, MDM4, ME3, MECOM, MED13L, MED26, MELTF, MITF, MLH3, MMD, MMP14, MOCS3, MOGAT2, MORN3, MPHOSPH6, MPHOSPH8, MPP7, MRPL51, MSC, MTA2, MTFR2, MTHFR, MTHFS, MTMR11, MTRES1, MUTYH, MYBPHL, MYH7B, MYL12B, MYORG, MYOZ2, NAA50, NASP, NAV1, NCAPD2, NCOA7, NDUFAB1, NDUFB6, NEB, NECAB2, NES, NEUROG2, NFE2, NHERF1, NIPBL, NKAPD1, NLRP14, NLRP8, NMNAT2, NMRAL1, NOCT, NOL3, NOSTRIN, NPFFR2, NR0B2, NR2C1, NR3C2, NTMT2, NUBP1, NUP98, NXPH4, OGFOD2, OR10G2, OR2H2, OR8J1, OR8J3, OXCT1, OXSM, P4HA2, PAIP1, PAWR, PAX6, PCED1A, PCED1B, PCSK1, PCYT1A, PDE1B, PDE4A, PDXP, PDZD8, PELI2, PFKFB3, PGAP2, PGAP6, PGGT1B, PGM5, PHF5A, PHYHD1, PI4KA, PIAS1, PIGT, PIH1D2, PIK3C2A, PINX1, PKHD1L1, PLAUR, PLCD3, PLEKHO2, PLIN2, PLIN3, PLP2, PLPPR5, PMEL, PNISR, PNRC1, POGZ, POLR1D, POLRMT, PON2, PPARGC1A, PPIAL4A, PPIAL4C, PPIAL4D, PPIAL4E, PPIAL4F, PPIAL4G, PPIAL4H, PPP1R9B, PPP2R2A, PRG3, PRKD2, PRPF38A, PRR5, PRRC1, PTGR2, PTPRM, PTPRN, PTPRQ, PTPRZ1, QSOX2, QTRT1, RAB15, RAET1G, RAET1L, RANBP17, RAP1B, RAPGEF2, RAPGEF5, RAPGEFL1, RASAL1, RBBP5, RBM4B, RC3H1, RCN1, REM2, REPS1, RETREG1, RHBDD3, RNF113B, RNF13, RNF19B, RNF213, RNPC3, RPA2, RPL8, RTP3, RYBP, RYK, SAFB2, SAT2, SAXO1, SCAMP2, SCML4, SDC4, SDE2, SEC61G, SELENOI, SEMA5A, SEPHS1, SERPINA3, SERTM2, SH2D5, SHISAL2B, SHMT2, SIAH2, SIDT1, SIGLEC14, SIGLEC5, SIGMAR1, SINHCAF, SIX1, SLC13A4, SLC16A13, SLC25A43, SLC2A2, SLC35E4, SLC36A4, SLC38A7, SLC38A9, SLC4A1, SLC61A1, SLC68A1, SLC6A6, SLC7A5, SLC7A8, SLC9B2, SMAD5, SMARCD3, SMG8, SMIM13, SMIM17, SMNDC1, SMTN, SNAP29, SNRPF, SNX1, SNX13, SNX24, SORBS2, SORCS2, SPARC, SPARCL1, SPATS2L, SPG11, SPINK2, SPRYD4, SRSF3, SSR2, ST20-MTHFS, ST7L, STEAP3, STX11, STX7, SUGP1, SULT1B1, SUN5, SURF1, SURF2, SYNCRIP, SYT11, SYTL2, TAF4, TANK, TAOK2, TARS1, TAS2R39, TBC1D15, TBC1D32, TBX22, TCF3, TCHHL1, TCL1B, TCOF1, TCP11L2, TDRD5, TDRP, TES, TESK1, TEX264, TFB1M, TGOLN2, THEM4, THRSP, TIMMDC1, TINAG, TLE6, TM7SF3, TMBIM1, TMED9, TMEM107, TMEM131L, TMEM14A, TMEM184C, TMEM210, TMEM247, TMEM268, TMEM39A, TMEM50A, TMEM52, TMEM86A, TMEM98, TMEM9B, TMX4, TNC, TNFSF13B, TNRC6C, TNS1, TOM1L1, TOMM7, TPRG1, TREM2, TRERF1, TRIM38, TRIM5, TRPA1, TRPM3, TRPM6, TRPV5, TRUB1, TWIST1, UBE2E1, UBE2L3, UBE2L5, UBQLN4, UBXN2A, UCHL1, ULBP1, ULBP2, ULBP3, UNC13D, USF2, USP33, USP36, USP43, VCL, VDR, VPS16, VPS41, VPS4A, VPS54, VSIG10L, WDR45, WDR74, WIPF2, YES1, YY1AP1, ZAR1L, ZBTB25, ZC3H12C, ZDHHC14, ZFAND4, ZFP30, ZFP36L2, ZFPM1, ZFX, ZFY, ZIC1, ZNF133, ZNF410, ZNF507, ZNF565
